Paper: PMC3080658
Gene lists read by software from the paper's tables and supplementary files (Rummagene). Names were converted to human gene symbols, whatever the organism studied; row order is not kept.

Column: v1.xml-Table_1-Unnamed_6
Genes (13): BCL11A, MTNR1B, DUSP9, ZBED3, ZFAND6, HMGA2, HNF1A, ARAP1, PRC1, KCNQ1, KLF14, TP53INP1, IRS1

Column: v1.xml-Table_2-Unnamed_3
Genes (11): HNF1A, PRC1, IRS1, ARAP1, PPARG, KLF14, ADAMTS9, TP53INP1, JAZF1, ZBED3, CAMK1D
